Paper: PMC7673741
Source: Rummagene, which extracts columns of genes from supplementary tables. Genes are given as human symbols even where the study used another organism, and not in the table's order.

Column: aba6784_Data_file_S1.xlsx-DORGE_novel_TSGs-Gene; aba6784_Data_file_S1.xlsx-DORGE_novel_TSG_HRs-Gene
Caption: Data file S1
Genes (715): AARS1 ABCA1 ABHD2 ABL1 ABLIM1 ACO2 ACTB ACTR2 ADAM9 ADGRB3 ADGRL2 ADGRL3 ADNP AGAP1 AGO3 AHDC1 AHNAK AKIRIN1 AKIRIN2 AKNA AKT1 ALK AMBRA1 AMD1 AMER1 ANK3 ANKFY1 ANKHD1 ANKLE2 ANKRD11 ANKRD50 ANO6 ANP32B ANXA11 APPBP2 AQP7 AR ARCN1 ARFGEF1 ARHGAP35 ARHGAP5 ARID4B ARID5B ARL8B ARRDC3 ASAP1 ASCC3 ASH1L ASPM ATN1 ATP2A2 ATP6V1C1 ATXN1 ATXN2L AURKA AXL B4GALT1 B4GALT5 BANP BAZ2A BCAS2 BCL2 BCL2L1 BCL2L11 BCL3 BCL6 BCLAF1 BHLHE40 BICD2 BLTP2 BRAF BRD3 BRD4 BRD7 BRF1 CACNA1E CACNA1H CALM2 CALR CAMSAP1 CAMTA2 CAND2 CAPZB CARD11 CASC3 CASZ1 CBLL1 CCDC12 CCND2 CCND3 CCNK CCR7 CCT2 CCT3 CD58 CD81 CDC123 CDC16 CDC27 CDC42 CDC50A CDC5L CDV3 CEBPZ CELF2 CHD4 CHMP4B CLASP1 CNOT1 CNOT9 COG3 COL4A1 COP1 COPS3 COPS5 CORO1C CPEB2 CRIM1 CRKL CRNKL1 CS CSDE1 CSMD1 CSNK1D CSNK2A1 CSRNP1 CSTF3 CTBP2 CTDSP2 CTNNB1 CUL1 CXCR4 CXXC5 CYTH1 DAPK1 DARS1 DDB1 DDX17 DDX21 DDX39B DDX42 DDX54 DEK DENND4A DGKD DHX9 DIPK1A DMD DNAJA1 DNAJB6 DNAJC11 DNAJC13 DNMT3B DYRK1A EBF3 ECD ECE1 EDEM1 EEF1A1 EEIG1 EGFR EIF1AX EIF2S1 EIF2S2 EIF4A3 EIF4E EIF5A ELAVL2 ELF1 ENC1 EPHA5 EPHA7 EPN1 EPRS1 ERBB2 ERBIN ERG ERGIC1 ERRFI1 ESYT2 ETF1 EWSR1 EZR FAM13B FAM53B FARSB FBL FBN1 FBXO5 FBXW11 FGFR1 FGFR2 FGFR3 FKBP5 FLNB FLNC FLRT2 FLT1 FLT3 FOSL2 FOXP1 FRG1 FRYL FUBP1 FXR1 FYN GABPB1 GATA2 GCN1 GIGYF2 GLG1 GNA11 GNA13 GNAI2 GNAQ GNAS GNB1 GOLGA4 GRK2 GSE1 GSN GSPT1 GTF2A1 GTF2B GTPBP4 GXYLT1 H2AC6 H2BC5 H3-3A H3C2 HACL1 HDAC2 HDAC4 HDGF HDLBP HERPUD1 HIPK1 HIRA HJURP HLA-A HMGA1 HMGCR HMGCS1 HNRNPA3 HNRNPD HNRNPK HNRNPM HNRNPU HRAS HS6ST1 HSP90AB1 HSPA5 HTT HUWE1 IARS1 ICE1 IDH1 IDH2 IFFO1 IFFO2 IGF2BP3 IGLL5 IL6ST ILK ING1 INHBA INPPL1 IRF2 IRF2BPL IRS2 ITGB4 ITPK1 ITPKB ITPR1 ITPR3 IWS1 JADE1 JADE2 JAK2 JMJD1C JMY JUN KANSL1 KANSL3 KARS1 KAT7 KAT8 KCMF1 KCNH2 KCNJ5 KDM2B KDM5A KDM5B KDM7A KDR KHDRBS1 KIF11 KIT KLF3 KLF7 KLF9 KMT2C KMT5A KMT5B KRAS KRR1 KYAT3 LAPTM5 LATS1 LDB1 LMO4 LONP1 LPXN LRIG1 LRP1 LRP5 LRRFIP1 LUC7L3 MAN1A1 MAP1B MAP1LC3B MAP2K1 MAP2K2 MAP3K12 MAP3K5 MAPK1 MARK3 MATR3 MBD6 MCC MCL1 MCM6 MCMBP MDN1 MED1 MED17 MED26 MED6 MEF2D MEPCE MFN2 MGA MIB1 MIDEAS MIDN MLXIP MMS19 MMS22L MPL MSH3 MSL2 MSN MTCH1 MTF2 MTHFR MTMR3 MYC MYCBP2 MYCN MYD88 MYH10 MYO10 MYO18A MYO1C MYO1E MYOF NAA25 NAA35 NAPA NCKAP1 NCOA2 NCOA7 NDUFV2 NECTIN3 NEMF NFATC3 NFIB NFIC NFYA NIPA2 NOP14 NPAT NPM1 NR2F2 NR3C1 NRAS NRBP1 NRDC NRIP1 NSD2 NSD3 NUCKS1 NUFIP2 NUMA1 NUP153 NUP155 NUP210 NUP62 NUP85 NUP98 NXF1 OSBPL3 PAFAH1B1 PALM2AKAP2 PANK2 PARP1 PAXBP1 PCBP1 PCMTD1 PCNA PCNX1 PDE7A PDGFRA PDGFRB PDZRN3 PEDS1-UBE2V1 PELP1 PGK1 PHACTR4 PHF12 PHF2 PHLPP1 PHRF1 PICALM PIK3C2B PIK3CA PIK3R2 PIK3R3 PKM PLAGL2 PLEC PLK1 PLXNB2 PNISR POLR1A POLR2A POLR3B POLR3H POU2F2 PPM1D PPP1CA PPP1R15B PPP1R18 PPP2CA PPP4C PPP4R3A PPP4R3B PRDM10 PRKACA PRKCD PRMT5 PRPF19 PRPF8 PRRC2B PRSS3 PSMA2 PSMD1 PSMD12 PSMD7 PSME4 PTGES3 PTK2 PTP4A2 PTPA PTPN1 PTPN11 PTPN12 PTPN23 PTPRJ PTPRS PUM1 PUM3 PXDN PXN PYM1 RAB10 RAB14 RAB6A RAC1 RACK1 RAD50 RAE1 RANBP3 RAP1A RAPGEF1 RAPGEF3 RARA RASA1 RASAL2 RASSF4 RBFOX2 RBM15 RBM17 RBM26 RBM27 RBM33 RBM6 RBMS1 RCC2 RCOR1 REL RERE RET RIC1 RICTOR RIMS2 RIN2 RIPOR1 RND3 RNF145 ROCK2 RORA RPL11 RPL12 RPRD2 RPS19 RPS3 RPS6KA2 RPS6KB1 RPS9 RPTOR RRBP1 RRP12 RSRC2 RTN3 RUNX2 RXRA SAE1 SAP130 SBF1 SBNO1 SBNO2 SCAF11 SCAF4 SCARB1 SCD SCYL1 SDC4 SDE2 SEC24B SEC24C SEC31A SEC61A1 SEC62 SETBP1 SF3A1 SF3B1 SGMS1 SH3GL1 SH3PXD2A SHB SHC1 SIK3 SIN3A SLC15A4 SLC20A1 SLC25A25 SLC2A1 SLC4A7 SLC6A6 SLC71A1 SMARCD2 SMC3 SMG6 SMO SMS SMU1 SNAPC1 SNRNP200 SNRNP70 SNRPB SNRPC SNW1 SOD2 SOS1 SOX9 SP3 SPARC SPTAN1 SPTBN1 SRCAP SREK1 SRSF2 SRSF6 SRSF7 SSH2 STAMBPL1 STAT3 STIM2 STIP1 STK38 STK40 SUSD6 SYNCRIP SYNE1 SYNE2 TACC2 TAF1 TAF15 TAF1B TAF1D TAFA2 TAOK1 TBC1D14 TCF12 TCF20 TCF4 TCF7L2 TEAD1 TEAD3 TENT4A TFAM TGFBR1 TKT TLN1 TMEM131 TMEM41A TMEM87A TNK2 TNKS2 TNPO3 TNRC18 TNS2 TOB1 TOP1 TOP2B TPP2 TPX2 TRA2B TRAF3 TRAM2 TRAPPC8 TRERF1 TRIM71 TRIOBP TRIP12 TSC22D2 TSHZ3 TSPAN14 TTN TUBGCP3 TUBGCP6 TUT1 TXNDC11 TXNL1 U2AF1 U2AF2 UBAP2 UBAP2L UBC UBE2D3 UBE2L3 UBE2O UBR2 UCP2 UGCG UHRF2 UNC5B UPF2 URB1 USP1 USP22 USP24 USP36 USP47 USP48 VAV2 VCP VCPIP1 VDAC1 VEGFA VEZT VOPP1 VPS37B WAPL WASF2 WASHC4 WASL WDR26 WDR33 WDR47 WDR82 WTAP XBP1 XPO1 XPO6 XPOT XRCC1 XRN2 YBX1 YTHDC1 YWHAG YWHAZ ZBTB1 ZBTB17 ZBTB38 ZBTB7A ZC3H12A ZC3H7A ZC3HAV1 ZCCHC14 ZCCHC2 ZEB2 ZFP36L1 ZFP36L2 ZFP91 ZFX ZMIZ1 ZMYND8 ZNF217 ZNF462 ZNF717 ZNF800 ZNF827 ZRANB2

Column: aba6784_Data_file_S1.xlsx-DORGE_novel_OGs-Gene; aba6784_Data_file_S1.xlsx-DORGE_novel_OGs_HRs-Gene
Caption: Data file S1
Genes (504): ACTB ACTN1 ACVR1B ACVR2A ADAM19 ADGRB3 ADNP AHCTF1 AHDC1 AHNAK AKAP13 AKIRIN2 AMBRA1 AMER1 ANKRD11 ANKRD40 ANKRD44 ANKS1A APC AQP7 ARHGAP35 ARHGEF2 ARID1A ARID1B ARID2 ARID5B ARRDC3 ASAP2 ASH1L ASXL1 ASXL2 ATM ATN1 ATP2A2 ATRX ATXN1 ATXN2 ATXN2L AXIN1 AXIN2 AXL B2M B4GALT5 BAG3 BAHD1 BAP1 BAZ1A BAZ2A BCAR1 BCL2L1 BCL2L11 BCLAF1 BCOR BNC2 BRD2 BRINP3 BTG1 BTG2 CACNA1C CALM2 CAPZB CASP8 CAV1 CBFB CBX5 CCDC6 CCDC88A CDC27 CDC42 CDC73 CDH1 CDK12 CDK8 CDKN1B CDKN2A CDKN2C CEBPA CELF1 CHD2 CHD3 CHEK2 CLASP1 CNOT3 CNOT4 CNOT9 COL11A1 COL2A1 COL4A1 COX5A CPEB2 CROCC CS CSDE1 CSMD1 CSNK1A1 CSNK2A1 CSRNP1 CTBP2 CTCF CTDSP2 CTIF CUL3 CXXC5 DAB2IP DDX17 DDX39B DDX3X DGKZ DICER1 DLGAP1 DMD DNAJB12 DNM2 DNMT3A DST DYRK1A DYRK3 ECE1 ECPAS EEIG1 EIF1AX EIF5A ELAVL1 ELOA EP300 EPB41L3 EPHA5 EPHA6 ERCC2 ERF ERGIC1 ETF1 ETS1 ETV6 EXT1 FAM193A FAM53B FAS FBXW7 FGF12 FLNB FLNC FNBP4 FOSL2 FOXF1 FRG1 FRYL FYN GIGYF2 GNA13 GNAI2 GNB1 GPATCH8 GRIA3 GRIN2A GRK2 GSE1 GSK3B GSN GTF2I H1-2 H1-4 H2AC6 H2BC5 HDAC2 HDAC7 HDGF HDGFL2 HDLBP HGF HJURP HLA-A HLA-B HNF1A HNRNPL HNRNPM HNRNPU HNRNPUL1 HOOK2 HOXA3 HS6ST1 HSP90AA1 HSP90AB1 HSPD1 ID3 IER2 IGLL5 IKZF1 ING1 INHBA INTS3 IRAG1 IRF2 IRF2BP2 IRF2BPL ITGA5 JADE2 JMJD1C KANSL1 KANSL3 KCMF1 KCTD10 KDM2B KDM5C KEAP1 KLF3 KLF6 KLF7 KLF9 KMT2C KMT2E LATS1 LDB1 LIMCH1 LMNA LRP1 LRRFIP1 LTBP2 LUC7L2 LUC7L3 LUZP1 MACF1 MAML1 MAP1LC3B MAP2K3 MAP2K7 MAP3K12 MAP4K4 MAP7D1 MARF1 MARK2 MAST1 MAX MBD6 MBNL1 MCL1 MED12 MEF2A MEF2B MEF2D MEIS2 MEN1 MEPCE MEX3A MFAP1 MGA MIDEAS MLH1 MLLT11 MLXIP MSH2 MSL2 MSN MTCH1 MTHFR MYH9 MYO18A NAA50 NAB2 NCOR1 NDUFV2 NEDD8 NF1 NF2 NFIA NFIB NFIC NFIX NFKBIA NGEF NOL4 NR1D1 NR2F2 NR3C1 NR4A2 NSD1 NT5C3A NUCKS1 NUMA1 NXF1 OSBPL9 OXR1 PAF1 PAFAH1B1 PALM2AKAP2 PBRM1 PCBP1 PCBP2 PCDH9 PCF11 PCMTD1 PDE4D PDZRN3 PEDS1-UBE2V1 PHF12 PHF6 PHLPP1 PICALM PIK3C2B PIK3R1 PIK3R2 PKM PLAGL2 PLEC PLEKHG2 PLXNB2 PNISR POGZ POLE POU2F2 PPP1R15B PPP1R18 PPP2R1A PPP2R5C PPP3CA PPP3CB PPP6C PRCC PRDM1 PRKCB PRPF40B PRRC2B PRSS3 PTCH1 PTEN PTH2 PTMA PTP4A2 PTPA PTPN1 PTPN12 PTPRC PTPRD PTPRF PTPRK PTPRS PTPRT PYGO2 RAB14 RAPGEF1 RAPGEF3 RARG RASA1 RASAL2 RB1 RBFOX1 RBFOX2 RBM10 RBM26 RBM27 RBM39 RBMX RCC2 RERE RGS3 RIMS2 RIT1 RNF111 RNF214 RNF216 RNF38 RNF43 RPL22 RPL37 RPL5 RPS9 RPTOR RRAS2 RSRC2 RTF1 RTN4 RXRA RYR2 SAE1 SBNO1 SCAF4 SCAF8 SETD1B SETD2 SETD5 SF1 SGMS1 SH2B3 SH3PXD2A SHB SHC1 SIM1 SIN3A SMAD2 SMAD3 SMAD4 SMAD7 SMARCA4 SMARCB1 SMARCC2 SMARCD1 SMARCD2 SOCS1 SOS1 SOX9 SP3 SPEN SPOP SPTBN1 SRPK2 SRRM1 SRRM2 SSBP3 STAG2 STAU2 STIM2 STK11 STK40 SUFU SUPT5H SYNCRIP TAFA2 TBC1D2B TBX18 TCF12 TCF4 TEAD1 TEAD3 TEK TET2 TFAP2A TFAP2D TGFBR1 TGFBR2 TGIF1 THRAP3 TMEM14B TMSB4X TNFAIP3 TNFRSF14 TNK2 TNRC6B TNS1 TNS2 TOB1 TOB2 TOM1L2 TOP1 TP53BP1 TPM3 TPX2 TRA2B TRAF7 TRERF1 TRIM8 TSC1 TSC2 TSC22D2 UBAP2L UBE2D3 UBE2G1 UBE2H UBL3 UBQLN4 UBR5 UBTF UCP2 UPF2 USP9X VEGFA VHL VMP1 VPS37B WASF2 WASL WTAP XRCC1 XRCC3 YAP1 YBX1 YLPM1 YTHDC1 YWHAE YWHAG YWHAZ ZBTB1 ZBTB16 ZBTB20 ZBTB38 ZBTB7A ZBTB7B ZC3H12A ZC3H13 ZC3H4 ZCCHC2 ZEB2 ZFC3H1 ZFHX3 ZFHX4 ZFP36L1 ZFP36L2 ZFP91 ZFR ZIC1 ZIC4 ZMIZ1 ZMYND8 ZNF750 ZSWIM8

Column: aba6784_Data_file_S1.xlsx-CREEDS_UP-Gene
Caption: Data file S1
Genes (508): AARS1 ABCA1 ABHD2 ABLIM1 ACO2 ACTR2 ADAM9 ADGRL2 ADGRL3 ADNP AGAP1 AKIRIN1 AKNA AMD1 ANK3 ANKFY1 ANKHD1 ANKLE2 ANKRD50 ANO6 ANP32B ANXA11 APPBP2 ARCN1 ARFGEF1 ARHGAP35 ARHGEF10 ARHGEF10L ARHGEF12 ARID4B ARL8B ASAP1 ASCC3 ATP6V1C1 AURKA B4GALT1 BANP BARD1 BCAS2 BCL10 BHLHE40 BICD2 BLTP2 BRCA1 BRCA2 BRD7 BRF1 BRIP1 BUB1B CACNA1E CACNA1H CAMSAP1 CAMTA1 CAMTA2 CAND2 CARS1 CASC3 CASZ1 CBFA2T3 CBLL1 CCDC12 CCDC88C CCNK CCT2 CCT3 CD81 CDC123 CDC16 CDC50A CDC5L CDH11 CDV3 CEBPZ CELF2 CHEK1 CHMP4B CLEC16A CLTC CNOT1 COG3 COP1 COPS3 COPS5 CORO1C CRIM1 CRKL CRNKL1 CRTC3 CSMD3 CSNK1D CSTF3 CUL1 CYLD CYTH1 DAPK1 DARS1 DDB1 DDX10 DDX21 DDX42 DDX54 DENND4A DGKD DHX9 DIP2C DIPK1A DNAJA1 DNAJB6 DNAJC11 DNAJC13 DNMT3B DROSHA EBF3 ECD EDEM1 EED EEF1A1 EEF2 EIF2S1 EIF2S2 EIF3I EIF4A3 EIF4E ELAVL2 ELF1 ELF3 ELL ENC1 EPHA2 EPHA3 EPHA7 EPN1 EPRS1 EPS15 ERBIN ERH ERRFI1 ESYT2 EZR FAM13B FANCC FARSB FAT1 FBL FBN1 FBXO11 FBXO5 FBXW11 FKBP5 FLCN FLRT2 FLT1 FOXN3 FUS FXR1 GABPB1 GCN1 GLG1 GOLGA4 GPBP1L1 GSE1 GSPT1 GTF2A1 GTF2B GTPBP4 GXYLT1 HACL1 HDAC4 HELZ HERPUD1 HIPK1 HIRA HMGCR HMGCS1 HNRNPA3 HNRNPD HNRNPK HSPA5 HTT HUWE1 IARS1 IFFO1 IFFO2 IGF2BP2 IGF2BP3 IKZF3 ILK INPPL1 IRS2 ITGB4 ITPK1 ITPKB ITPR1 ITPR3 IWS1 JMY KANSL1 KARS1 KAT6B KAT8 KCNH2 KDM5B KHDRBS1 KIF11 KMT5A KMT5B KRR1 KRT8 KYAT3 LAPTM5 LITAF LMO4 LONP1 LPXN LRIG1 LRP1B LRP5 LZTR1 MAML3 MAN1A1 MAP1B MAP3K5 MARK3 MATR3 MCC MCM6 MCMBP MDN1 MED1 MED17 MED26 MED6 MFN2 MIB1 MIDN MMS19 MMS22L MSH3 MSH6 MTF2 MTMR3 MYCBP2 MYH10 MYO10 MYO1C MYO1E MYOF NAA25 NAA35 NAPA NBN NCKAP1 NCOA4 NCOA7 NCOR2 NECTIN3 NEMF NFATC3 NFKBIE NFYA NIPA2 NOP14 NPAT NR6A1 NRBP1 NRDC NRIP1 NTM NUFIP2 NUP153 NUP155 NUP210 NUP62 NUP85 OSBPL3 PALM2AKAP2 PANK2 PARP1 PATZ1 PAXBP1 PCMTD1 PCNA PCNX1 PDE7A PELP1 PGK1 PHACTR4 PHF2 PHF5A PHRF1 PIK3CD PIK3R3 PLK1 POLD1 POLR1A POLR2A POLR3B POLR3H PPP1CA PPP1R18 PPP2CA PPP4C PPP4R3A PPP4R3B PRDM10 PRKCD PRMT5 PRPF19 PRPF8 PSMA2 PSMD1 PSMD12 PSMD7 PSME4 PTGES3 PTK2 PTPN23 PTPRJ PUM1 PUM3 PXDN PXN PYM1 RAB10 RAB6A RACK1 RAD50 RAE1 RANBP2 RANBP3 RAP1A RASSF4 RBM15 RBM17 RBM33 RBM6 RBMS1 RCOR1 RICTOR RIN2 RIPOR1 RND3 RNF145 ROBO2 ROCK2 RORA RPA2 RPL10 RPL11 RPL12 RPRD2 RPS11 RPS19 RPS3 RPS6KA2 RPS6KB1 RPTOR RRBP1 RREB1 RRP12 RTN3 RUNX2 SAP130 SBF1 SBF2 SBNO1 SBNO2 SCAF11 SCAF4 SCARB1 SCD SCYL1 SDC4 SDE2 SDHA SDHB SEC24B SEC24C SEC31A SEC61A1 SEC62 SESN2 SF3A1 SH2D3C SH3PXD2A SIK3 SLC15A4 SLC20A1 SLC25A25 SLC2A1 SLC4A7 SLC6A6 SLC71A1 SLC9A1 SMARCD3 SMARCE1 SMC1A SMC3 SMG6 SMS SMU1 SNAPC1 SNRNP200 SNRNP70 SNRPB SNRPC SNRPD3 SNW1 SOD2 SPARC SPTAN1 SRCAP SREK1 SRSF6 SRSF7 SSH2 STAG1 STAMBPL1 STIP1 STK38 SUSD6 SWAP70 SYNE1 SYNE2 TACC2 TAF1 TAF1B TAF1D TAOK1 TBC1D14 TCF20 TENT4A TFAM TKT TLE1 TLN1 TMEM127 TMEM131 TMEM41A TMEM87A TNKS2 TNPO3 TNRC18 TOP2B TPP2 TRAF3 TRAM2 TRAPPC8 TRIM33 TRIM71 TRIOBP TRIP12 TSHZ3 TSPAN14 TTN TUBGCP3 TUBGCP6 TUT1 TXNDC11 TXNL1 U2AF2 UBAP2 UBC UBE2L3 UBE2O UBR2 UGCG UHRF2 UNC5B URB1 USP1 USP22 USP24 USP36 USP47 USP48 VAV2 VCP VCPIP1 VDAC1 VOPP1 VPS37B WAPL WASHC4 WDR26 WDR33 WDR47 WDR82 WNK2 XBP1 XPO6 XPOT XRN2 YPEL5 ZBTB17 ZC3H7A ZC3HAV1 ZCCHC14 ZFX ZMYM3 ZNF217 ZNF462 ZNF717 ZNF800 ZNF827 ZNRF3 ZRANB2 ZRSR2

Column: aba6784_Data_file_S1.xlsx-CREEDS_DOWN-Gene
Caption: Data file S1
Genes (217): ACVR1B ADAM19 AHCTF1 AKT3 ANKRD44 ANKS1A ARAF ARHGEF2 ASAP2 ATXN2 BAG3 BAHD1 BCAR1 BRD2 BTG2 CACNA1C CACNA1D CAV1 CBX5 CCDC88A CCND1 CD28 CD79B CDK8 CELF1 CHD3 CNOT4 COL11A1 COL2A1 COX5A CREB1 CROCC CSF3R CTIF CTNND2 DAB2IP DDR2 DGCR8 DGKZ DLGAP1 DNAJB12 DYRK3 ECPAS ELAVL1 ELOA EPB41L3 EPHA6 ERBB3 ERF ETS1 ETV1 ETV5 FAM193A FGF12 FIP1L1 FOXA1 FOXF1 FRYL GLI1 GPATCH8 GRIA3 GSK3B GTF2I H1-2 H1-4 H3-3B HDAC7 HDGFL2 HGF HMGA1 HNRNPA2B1 HNRNPL HNRNPUL1 HOOK2 HOXA3 HSP90AA1 HSPD1 IER2 IFITM3 IL7R INTS3 IRAG1 IRF2BP2 KCTD10 KMT2A KMT2E LIMCH1 LMNA LUC7L2 LUZP1 MACF1 MAML1 MAML2 MAP2K3 MAP2K7 MAP4K4 MAP7D1 MARF1 MARK2 MAST1 MBNL1 MECOM MEF2B MEIS2 MET MEX3A MFAP1 MITF MLLT10 MLLT11 MSI2 MTOR MUC4 NAA50 NEDD8 NFATC2 NFIA NFIX NFKBIA NGEF NOL4 NR1D1 NR4A2 NSD1 NT5C2 OSBPL9 OXR1 PAF1 PCDH9 PCF11 PDE4D PDGFB PIM1 PLAGL2 PLCG1 PLEKHG2 POGZ PPP2R5C PPP3CA PPP3CB PRCC PRKCB PRPF40B PSIP1 PTH2 PTMA PYGO2 RAF1 RARG RBM39 RBMX RGS3 RIT1 RNF111 RNF214 RNF216 RNF38 RRAS2 RTF1 RTN4 SCAF8 SEPTIN9 SET SETD5 SF1 SGK1 SIX1 SIX2 SMAD7 SND1 SRPK2 SRRM1 SRRM2 SSBP3 STAT6 SUPT5H TBC1D2B TBX18 TEK TFAP2A TFAP2D TFEB TGIF1 THRAP3 TMEM14B TMSB4X TNC TNRC6B TNS1 TOB2 TOM1L2 TP53BP1 TRIM8 TSHR UBE2G1 UBE2H UBL3 UBQLN4 UBTF USP8 USP9X VMP1 XRCC3 YAP1 YLPM1 ZBTB20 ZBTB7B ZC3H13 ZC3H4 ZEB1 ZFC3H1 ZFHX4 ZFR ZIC1 ZIC4 ZNF521 ZNF750
